Paper: PMC4424953
Source: Rummagene, which extracts columns of genes from supplementary tables. Genes are given as human symbols even where the study used another organism, and not in the table's order.

Column: supp_ddv067_ddv067supp_table_1.xls-All_Hmz_from_WES-Unnamed_28
Caption: Supplementary Data
Genes (29): NUP210 MUC4 MT-CYB HLA-B GOLGA8S SPATA31A6 GOLGA8K CFHR3 ATN1 NBPF10 DCPS C9orf43 MT-CO1 HAVCR1 SETD5 ANKRD36C WDR44 HLA-DRB1 DKC1 GEMIN5 SRP72 ZDHHC11 RPGR ADGRG2 CNTNAP3 PGM3 GAGE13 USP17L15 EIF2AK4

Column: supp_ddv067_ddv067supp_table_1.xls-All_Hmz_from_WES-Unnamed_42
Caption: Supplementary Data
Genes (26): GAGE13 GEMIN5 CFHR3 MUC4 WDR44 RPGR HAVCR1 SRP72 ATN1 MT-CYB CNTNAP3 C9orf43 SETD5 PGM3 HLA-B NUP210 ADGRG2 NBPF10 SPATA31A6 HLA-DRB1 DCPS ZDHHC11 ANKRD36C DKC1 MT-CO1 EIF2AK4

Column: supp_ddv067_ddv067supp_table_1.xls-All_Hmz_from_WES-Unnamed_63
Caption: Supplementary Data
Genes (25): ANKRD36C HAVCR1 EIF2AK4 HLA-DRB1 GOLGA8K PGM3 C9orf43 MUC4 USP17L15 SETD5 CNTNAP3 SRP72 DKC1 GEMIN5 WDR44 SPATA31A6 HLA-B RPGR ZDHHC11 ATN1 NUP210 GOLGA8S CFHR3 DCPS ADGRG2

Column: supp_ddv067_ddv067supp_table_1.xls-All_Hmz_from_WES-Unnamed_66
Caption: Supplementary Data
Genes (24): GEMIN5 MUC4 GOLGA8J DCPS CNTNAP3 HAVCR1 GAGE13 NUP210 ADGRG2 CFHR3 MT-CYB SETD5 DKC1 SPATA31A6 PGM3 EIF2AK4 HLA-B C9orf43 RPGR MT-CO1 ATN1 WDR44 ZDHHC11 SRP72

Column: supp_ddv067_ddv067supp_table_1.xls-All_Hmz_from_WES-Unnamed_118
Caption: Supplementary Data
Genes (18): SETD5 RPGR GEMIN5 C9orf43 CNTNAP3 HLA-DRB1 ZDHHC11 HAVCR1 MUC4 SRP72 HLA-B DKC1 CFHR3 ADGRG2 SPATA31A6 WDR44 NBPF10 PGM3
